Source: Rummagene, which extracts columns of genes from supplementary tables. Genes are given as human symbols even where the study used another organism, and not in the table's order.

Genes (9): ADM, CD86, CD9, CXCL12, LGALS3, PLAU, S100A8, TIMP1, TYROBP
Column: gkae876_supplemental_file.pdf-99-S100A9; gkae876_supplemental_file.pdf-99-S100A9_1

Genes (55): C5AR1, CA2, CCDC190, CCL18, CCL2, CCL20, CCL4, CCNA2, CD69, CD79A, CD80, CDKN2A, CLDN5, CXCL10, CXCR4, EGR2, FASLG, FOS, G0S2, HSPA1A, ICOS, IER3, IFNG, IL2, IL2RA, IL32, IL6, IL7, IL7R, ITGAM, KLRC2, KLRK1, KRT19, LILRA3, MMP1, MMP2, MMP9, NFKBIA, NINJ1, PAGE2B, PLAUR, S100A8, SELE, SERPINE1, SERPINE2, SIGLEC7, SLC25A2, SPINK1, TGFBI, THBS1, TNC, TNF, TNFRSF8, TNFSF13, VCAM1
Column: gkae876_supplemental_file.pdf-99-SELL; gkae876_supplemental_file.pdf-99-SELL_1

Genes (53): C5AR1, CA2, CCDC190, CCL18, CCL2, CCL20, CCL4, CCNA2, CD69, CD79A, CD80, CDKN2A, CLDN5, CXCL10, CXCR4, EGR2, FASLG, FOS, G0S2, HSPA1A, ICOS, IER3, IFNG, IL2, IL2RA, IL32, IL6, IL7, IL7R, ITGAM, KLRC2, KLRK1, KRT19, LILRA3, MMP1, MMP2, MMP9, NFKBIA, NINJ1, PAGE2B, PLAUR, S100A8, SELE, SIGLEC7, SLC25A2, SPINK1, TGFBI, THBS1, TNC, TNF, TNFRSF8, TNFSF13, VCAM1
Column: gkae876_supplemental_file.pdf-99-SELL_2

Paper: PMC11551751
